Paper: PMC8898704
Gene lists read by software from the paper's tables and supplementary files (Rummagene). Names were converted to human gene symbols, whatever the organism studied; row order is not kept.

Column: CAS-113-971-s002.docx-0-Gene_ID; CAS-113-971-s002.docx-0-Gene_name
Caption: metabolites were ranked according to the fold change, P value less than .05 (Tables **S1 and S2**)  Table S1‐S2  Click here for additional data file
Genes (15): BEST2, BTBD17, CA8, CAMK2B, CELF3, ELAPOR1, EPHA4, GNG4, GUCA2A, HEPACAM2, NAT8, OLFML3, PALMD, RHBDL3, SLC38A4
